Paper: PMC8511838
Source: Rummagene, which extracts columns of genes from supplementary tables. Genes are given as human symbols even where the study used another organism, and not in the table's order.

Column: Table_1.DOCX-0-Protein
Caption: following fear conditioning based on the altered levels of protein identified in the samples (**Supplementary Table 1**)  Click here for additional data file
Genes (97): ACTR3B, ADRM1, AGAP2, AKAP5, APPL1, ARF5, ATP1A2, ATP1B1, ATP5IF1, C5orf24, CAMK2B, CAMK2D, CAPRIN1, CAPZA2, CCDC177, CCT4, CDKL5, CDS2, CKB, CLASP1, CLTC, CNKSR1, COX6B1, CRACDL, CSN2, CTRL, CTSD, DACT3, DNAJB2, DPYSL5, EEF1A2, EEF1D, FBLIM1, FGF12, GFAP, GLUL, GNAO1, H2AZ2, HHIPL2, HK1, HMGA1, HMGN2, HP1BP3, IDH1, INA, KCNAB2, KCNMA1, KIF1C, KIF5B, KRT18, KRT76, LENG1, MAP1A, MAP2, MAP4, MAP7, MFGE8, MFSD6, MLF2, MRPL14, MRPL34, MRPS12, MYH10, NDUFA9, PDF, PDIA3, PFN1, PHPT1, PLXNA1, PRRC2A, PRSS2, PSMD2, RBM14, RBM3, RHOA, RPS26, SERINC1, SFPQ, SH3BGRL3, SIRT2, SLC25A4, SLC30A3, SOX2, SSB, SYNGR3, SYNPO, TAGLN3, TKFC, TMA7, TPPP, TPRG1L, UBE2M, VTI1B, YWHAB, YWHAE, YWHAG, ZC2HC1A

Column: Table_1.DOCX-1-SLC25A3
Caption: following fear conditioning based on the altered levels of protein identified in the samples (**Supplementary Table 1**)  Click here for additional data file
Genes (5): GFAP, HBB, NDUFA7, PUSL1, SYT1
